Paper: PMC8626557 (part 2 of 4)
Source: Rummagene, which extracts columns of genes from supplementary tables. Genes are given as human symbols even where the study used another organism, and not in the table's order.

Column: 41467_2021_26940_MOESM12_ESM.xlsx-D-DEG-Supplementary_Data_9_Seurat_based_clustering_of_the_DC_subset_of_the_myeloid_compartment_in_the_scRNA-seq_analysis; 41467_2021_26940_MOESM12_ESM.xlsx-D-DEG-Unnamed_7
Caption: a A UMAP projection of the DC compartment analyzed using scRNAseq (n = 2**9**)  Supplementary Data 9
Genes (264): EIF1AY GBP4 AREG GSTM3 RNASE6 CD81 IDO1 WDR33 PDAP1 IL1B CTSB FCER1G PPA1 CXCL10 NECAP2 TXN KMT2A CUL1 C1QB SOCS1 FCER1A LPGAT1 UNC50 PSME2 C1QA DCTN2 CXCL2 EEF1G SRGAP2B NRBF2 IFITM3 TMIGD3 SERPINB1 MRC1 TNF SNX5 RAMP1 CXCL8 SNTB2 CH25H BAZ2A TRIM33 PNISR CLEC4E GBP5 CEBPD STAT1 EBI3 CD14 CDK9 SERPINA1 GTF2A2 NRP2 LYST FCGBP LAP3 ANKRD22 IRF7 LGALS3BP FCGR1A PCNX1 CXCL9 NAA50 IER3 SLC24A4 SLAMF8 GLRX UBE2L6 MAP1LC3B TNFSF10 IFITM1 DUSP2 APOL6 GBP1 HLA-F SEM1 ZNF366 TERF2IP TRAF1 CXCL11 OPN3 ANKRD12 SDS RLF NME2 IFIT1 HLA-E TYROBP GALNT7 ARHGAP30 IFI27 RAB29 CLNS1A IRF1 EPSTI1 PLEKHO1 SMCO4 G0S2 LRRK2 ZFAND5 BBX CLNK TAP1 BANP C1QC TPR POLR1F TNFSF13B CD1C AKR1C3 PRELID1 P2RY12 CCL19 CALHM6 MACROH2A1 TMEM59 PAK2 ISG20 GABARAP SPP1 CD52 TMEM176A WASF2 NFE2L3 ISG15 APOC1 TMEM176B CRYBG1 SLC11A1 ECI1 MS4A6A ALOX5AP GPR157 PARP14 SPPL2A IL7R NECTIN2 LYZ BIRC3 IRF2BP2 APOBEC3G SIRAL2 GBP2 NKTR CLINT1 GCH1 EGR1 VCAN RNASEK RAB7A HIC1 COXFA4L3 FNBP4 TPP1 S100A8 IFI6 NFKB1 IL32 FAM107B LY6E ATOX1 STK17B CCL4 IL1R1 CCL5 CCSER1 FKBP5 PADI2 DUSP4 PSMB9 GRINA TCOF1 HLA-DQA2 CD40 GNG10 VAMP5 PALLD CASP1 CLEC5A RANBP9 CCAR1 NOP53 CIITA CD1A PAWR ATRX MIF TACSTD2 NCOA4 UBD HLA-DRB5 ADAP2 TMOD3 DNAJC5B EFHD2 SERPING1 SQSTM1 TMEM179B WTAP FOLR2 CDV3 SETX ALKBH7 SLC31A2 MRPL57 JDP2 CEBPA PCLAF RASSF2 C9orf78 LGMN PLCG2 SRP19 PLAAT4 SLCO5A1 IRF8 CD68 CCL3 NLRP3 CASP4 SOD2 TRA2A SESN1 TMEM259 TRAPPC3 IFITM2 ATF5 CCT2 IFIT3 OPTN KLF2 HLA-A HAMP REL XCR1 WARS1 CIMAP1B THBS1 GPR183 FN1 RNF213 RIPOR2 ARRB2 HAPLN3 SHTN1 CLEC11A METTL17 CREBRF RIPK2 MMP19 LGALS2 TREM2 EIF5A ALDOA TNFRSF14 PPM1K PPP1CC MARCKSL1 LPP CD38 RUFY3 MNDA RAB11B ETV6

Column: 41467_2021_26940_MOESM7_ESM.xlsx-A-Markers-Supplementary_Data_4_Seurat_based_clustering_of_all_peripheral_lymphoid_cells_analyzed_by_scRNA-seq
Caption: Supplementary Data 4
Genes (1522): SEL1L CD55 SMCHD1 CAPN12 ZBP1 CAVIN2 SLFN5 CDK2AP2 DPP4 GMNN RFC4 CCNB2 TLR1 ISG15 SAMHD1 GPRIN3 OGT LDHB LMAN2 HLA-DMA NDUFAB1 CLEC2D CDKN3 CISD3 PDCD5 PPP1R18 ENTPD6 MESD PSMD8 POLR2G CDK2 GRN DTHD1 MAGOHB SOS2 HIRIP3 TGFBR3 COX5A PCED1B AAK1 APMAP SUB1 DOK2 H2AX H2AZ1 SLC25A51 LMAN1 TXN SSR2 BLK CD79A SEC11C EIF4A3 IRF1 SPN RUFY1 NCOR2 CDCA8 P2RX5 ANTXR2 CCDC34 EEF2 RAMP1 UCP2 JUN TMEM256 FCMR TAB2 GZMH EFHD2 FCRL5 PREB CASP3 CD160 MYBL1 SHMT2 CXCR6 TNFAIP3 SLC3A2 CDKN1B OSTC P4HB CMC1 ANXA2 GPR155 CD40LG FAM107B BEX4 GSAP IFNGR1 SESTD1 DGKA POLR2L MX1 LAGE3 MYDGF NDUFB9 TUBB4B GNG5 PSMB3 RAP1B NFKBIA DDX39A CTSH UBB CBX3 ARHGAP45 RALGPS2 JAML SRSF3 ARHGDIB FCGR3A PARP9 RBX1 LSP1 HVCN1 CSNK2B SCARB2 HSP90AA1 SMC3 ISG20 AIP CTSW FGFBP2 EPB41 HIGD2A HLA-DPB1 EEIG1 FAS RPA2 CCT6A CASK HDDC2 CLPTM1L PAICS XCL1 PSME2 ARID3A DCXR R3HDM4 DDX3X UNG GBP1 PDIA5 PPIH EIF2AK2 RFC3 CCND3 CX3CR1 BAX KNL1 ARHGAP9 DUSP2 THEMIS PARP1 ILF2 DDX60 NUCB2 CD6 PLPP5 IPCEF1 PILRB IFT38 TNFSF8 TMED10 CDK6 RSAD2 CD3D MMS22L HMGB3 CCL3 SCPEP1 BCL11B STAM CD84 CD8A NCF1 LAT2 DYNC2I2 CCNG2 TLR2 MAP3K8 PAG1 CLDND1 GDI2 CNN2 ITGA2B CKLF TPM4 DUT STAT1 PARK7 TESPA1 BHLHE40 HOPX PLAC8 LGALS13 CAV1 KLF6 GSTP1 DNAJC9 PRIM1 NUSAP1 COX6C MEA1 IL6ST WHAMM KIF20B SUSD3 FTL CENPM DNAJB9 MRPL17 RIC3 PITPNC1 MRPL23 CTSD GLUL HDAC2 POLR2E DBI BIRC5 NCOA4 ABRACL DNAJB1 LINS1 DYNLL1 IL32 COX7A2 TTC19 FBL SESN3 MBP LST1 LRRC59 GTSE1 ATF4 APOL1 VCL YEATS4 ARHGAP15 ANP32A YPEL3 PARVG SELL RNASEH2C NCAPH2 ACTB SHFL BLNK AURKAIP1 POMP LCK NUF2 SLAMF7 HDAC1 TNFRSF1B PLCL2 CTSA BSG BASP1 TPR UXT SPCS2 NCR3 CXXC5 MZT2B MAP3K7CL PPM1G BEX2 GAPDH TNFSF10 PRDM11 HIBCH UBE2A NCAPD2 PLCB1 IGF2R C12orf75 CEMIP2 HEBP2 ITGAL TMT1A RABAC1 STOM SPTSSB ARID5B PXN ITGB7 SUMO2 ITK HBS1L NDC80 NKG7 RUVBL2 PHF19 SNRPD3 SIRPG TFDP2 PRDX3 HELLS MAPRE2 SAR1B COX6A1 EID1 RHOQ STT3A UQCRB MPG CANX ID2 FKBP1A FHIT SMARCB1 POLD2 CD38 ZBTB38 CACYBP SLC43A3 MEF2C NDUFV2 XRCC6 MYL9 PDIA3 TIMM13 DERL1 CHI3L2 SKA2 POLR1D TPST2 VOPP1 KLF2 TTC31 NDFIP1 PIK3IP1 CCT7 CTSZ ARMH1 TCF4 CD53 HSP90AB1 CENPN NMT2 OAS2 PLEK2 NCR1 PMAIP1 TCF3 SLC4A10 TOMM20 FIBP LPCAT1 NDUFC2 TXNL4A PTMA PSMG1 SPARC IL18R1 OCIAD2 MYL6 TMIGD2 UHRF1 APLP2 TBC1D4 UBE2T PPIF DNAJC3 RTKN2 COX17 MANEA GZMA DDX60L UBTF FOS ARPC5L TLK1 IFI27L1 RBBP7 RBM3 FOXP3 PYHIN1 TMBIM6 SNRPA MX2 SAMD9 POLE3 FDPS PPA1 SELENOH CCT8 SND1 HAVCR2 SEC61B BIN2 DTX3L H1-4 CORO1A SLC25A11 LILRB4 ZDHHC12 PSMA7 CCT5 NOSIP NDUFS2 MYOM2 CDC45 ZBTB16 SEC62 BUB3 SNRPG SPCS1 EAF2 UBE2F WDR76 BTLA PKM OST4 TSC22D1 VDAC3 TXNDC15 TUBA1C HLA-A ASAH1 LYAR PRDX2 CHST12 TNFRSF4 LGALS1 SNRPA1 MEI1 CENPK FH CLASP1 ADAM8 NPC2 TMEM123 IL2RG ITGAE MDM4 PFDN4 NAA38 NSD3 EIF4B PPP1R2 BAK1 PSMA4 DSN1 ACAT2 CARHSP1 THEM4 MRPL11 STK17A COPE STARD3NL SH2D1B HLA-DPA1 EIF5A ITGAM CALU NCAPH CLMB CCDC50 TMEM63A USP1 CRELD2 PARL SUMO1 PLAAT4 PEBP1 BST2 SIT1 SELENOK CCNA2 HADH MYBL2 CHD3 SET PA2G4 THOC6 CNIH1 MCM7 FYTTD1 SAT1 COX7B LGALS12 DTYMK TNRC6B FGFR1 VAV3 NUDT1 COX4I1 LPAR6 PSMA5 STING1 IFIT1 HPRT1 ACTN4 TXNDC17 KLRF1 CHCHD2 BTG1 H3-3A CNTRL DERL3 TPT1 CXCR3 TSPAN32 PABPC4 MIDN RRP7A IL2RB CARS1 APOBEC3G OAZ1 SOCS1 IFITM3 CCDC28B PTPN12 CYLD PLP2 MAP3K1 FKBP11 RAC1 CD300A CENPE FKBP2 BTK MRPS16 SPDL1 SOD1 ARL6IP6 BCL2 IMPDH2 CD2 RNASEH2B SNRPE SLC39A10 USP10 DCTPP1 BOLA3 STK26 TCP1 NFKBIZ ACTG1 CHEK1 NAA16 ADGRG1 EXOSC8 EIF2S3 UQCRQ NUDT21 ENTPD1 MANF SERP1 H4C3 PARP11 TMEM208 PPP1CA CHAF1A ODC1 HMGN2 ATXN7L3B PRDX5 NT5C PNISR KLRG1 VRK1 RPA3 LMO4 TALDO1 MAL EBNA1BP2 MCUB LEPROTL1 TOB1 RAN ANXA1 BLOC1S1 NDUFB6 ANP32E IKBKE IGBP1 CD27 CRTAM HMGA1 SPTAN1 PPP3CA TRIM22 CDT1 MPP1 HYOU1 ARPC4 NOP53 TFDP1 KIF11 TIMM8B FDX1 DDOST IRF7 FTH1 NCAPG MDFIC HSD17B10 SMIM12 ZNF706 CDC14A NONO SEMA4D MALT1 CYRIB SPINT2 PSMB9 DDIT4 VSIR ZFP36L2 TAP1 THOC3 MYO1F HLA-DQA1 GRAP2 E2F1 DNAJB11 NPDC1 BTF3 RGS1 FANCI THEMIS2 RAC2 UAP1 LSM5 APOBEC3C CSTB CD63 LMNB1 PDK1 TRAT1 GYPC FCN1 APBA2 MCTP2 SPTSSA MPRIP PGAM1 UBE2J1 ZRANB2 SARAF LRPAP1 PNOC ASPM NDUFB4 DUSP21 DUSP1 KLF13 GCC2 ALOX5AP SNX9 RPA1 YBX1 SPON2 ALKBH7 ITGB1BP1 IFITM1 NAP1L1 PSMD14 PPDPF CD74 YPEL2 ACOT7 CCT4 ANP32B PSMA2 HCST CDCA7 SYTL3 SRSF2 PRSS23 TGFB1 H2AC6 ANAPC15 UBALD2 CALR NUTF2 N4BP2L2 SERPINB6 PPP1R21 MAN1A1 CDCA7L SHISA5 TTC39C CHPF SSR3 TAGLN2 ITM2C EIF3A ZNF101 ARPC5 TUBB1 PBXIP1 MRPL12 SRSF5 DCPS IDH2 GNPTAB PTPRE RNASE6 TMEM109 SLC35B1 NKTR ITGB3 ISOC2 DHFR IKZF2 B4GALT1 GBP2 SRP9 NABP2 GPR65 CD59 DECR1 MAN2A1 PECAM1 NT5C3A BACH2 CAPZB BRCA2 EVI2B FXYD5 BICDL1 VMP1 PXMP2 ABCB9 SEC14L1 MYB CDC42SE1 MRPL13 PLEK AHCY TPX2 NHP2 TYMP CD52 MCM4 NCOA1 TMED9 CD8B2 SRPRB KDSR SAC3D1 TMEM156 NAP1L4 ZYX TBC1D10C GZMM MGAT4A CKS1B NSMCE1 ATAD5 TBX21 EBP UBA52 NUDC COX6B1 ZWINT TXNDC5 RHEB IL6R SNRPB GATA3 PLAAT3 CDC25B MAF PLEC FAU TENT5C SLC38A2 POU2F2 JUND IFI44L GLIPR2 TMEM106C GNLY FGD2 DHRS7 GIMAP4 MAL2 ASCL2 DPP3 PABPC1 PGRMC1 H3-3B BIRC3 RTRAF VIM UBE2S B2M CHD9 SLIRP ERGIC3 MRPL51 NOP10 ORC6 SGO1 RACK1 SESN1 CD79B ODF2L CD48 H1-5 ANAPC11 SNRPD1 CDCA5 PAQR4 POLD3 S100A9 STT3B ITGB3BP TMEM204 LSM2 CD7 EVI2A SSR4 RGS10 FKBP3 CDKN2D NCALD TRIB1 NCAM1 ACTL6A CST7 ADRM1 TUBA4A RRM1 NSD2 SPTBN1 EML4 LIG1 RAD51C TCF19 TXK CENPW YWHAE CLTA NDUFA2 RTN4 TMEM150B LSM4 MRPL28 ARHGDIA STMN1 SEC61G TFRC NDUFB2 FGR RAB27A IKZF3 ERN1 COBLL1 RBM47 SEC11A OSTF1 MAML2 PDIA4 FCER1G TCF25 WARS1 SSR1 PFN1 NABP1 XCL2 YWHAH ZNF593 RCAN3 CALM3 CDKN2A RHOG AKR1C3 ST6GALNAC4 PFDN5 SUPT16H PSMB2 DEK OAS1 NELL2 GNG7 LYN PLCG2 KDELR2 FYB1 HINT1 EEF1A1 SLC38A10 RPN1 CCL5 CD247 ARL14EP IGFBP7 WDR1 ACP5 EIF2S2 PLSCR1 PSMB6 S100A11 RASGRP3 SMC4 LPGAT1 EIF3I PTBP1 FABP5 HINT2 PSMC3 RAB37 SERBP1 SEC24D KIF22 PSMA3 MACROH2A1 DENND2D SAE1 ALG5 GSTO1 ACAP1 PGK1 FOXP1 LYST TMSB4X UBE2G1 GRK2 LEF1 JCHAIN RRBP1 ITGAV SRM CD8B IRF9 MZB1 HSBP1 IRF4 TK1 ABCB1 IL18RAP FLOT1 TRADD CISH SMAP2 ITGB1 DUSP23 ICOSLG UBE2C S1PR4 PHF11 TCF7 UQCRH DNMT1 BANF1 TXNDC11 C12orf57 ABHD17A VASP COMMD3 PDLIM1 MCM3 GPR183 MRPL16 KIFC1 HERC5 HMGN1 S100A10 SP100 LTA4H APOL6 ZFAND5 S100A6 PRDX4 LRRN3 PTTG1 SYPL1 DUSP22 NANS LIMS1 PLEKHF1 RORA SP110 PCLAF ST13 FUT7 FOSB NT5DC2 ABLIM1 NEK7 UQCRC1 BAZ2B TIMM10 CHST2 GRK5 CD44 STK17B TYROBP NDUFB3 ELOC CARD8 PLAAT2 GTF3C6 BCL2L11 PCNX1 FOXO1 TIMELESS AOAH ETFB NHERF1 CENPU PPIA HMGN3 MATK CD99 NDUFS6 AQP3 LSM3 CHMP7 TPI1 ACTN1 CRIP1 MSL3 MCM5 HLA-DRA CREB3L2 GBP5 LITAF LRBA CBX5 CENPF WDR45 HLA-DQB1 S1PR5 PDE7A RRM2 HAT1 ZNF331 LARS1 GUSB TC2N USP15 PARP8 YBX3 IL10RA PHTF2 UFD1 SUMO3 JPT1 RBBP8 CARD16 VDAC1 CRYBG1 GNG11 CD82 TTC3 FKBP5 MIF NRGN ADAM19 ATF7IP2 ACAA2 CD3G CDC123 MSH6 IER2 MRPS15 TOP2A SF1 TPGS2 NCAPD3 LTB GPKOW TMPO CDK4 RNF19A ARID5A MZT2A TIMP1 XBP1 SMDT1 MDH1 SLF1 FANCD2 AP3M2 TMEM258 CBLB NRM PIK3R1 EZH2 SLAMF6 DDX17 SSRP1 MYC MRPL14 SH3YL1 PTMS CD4 PDIA6 RPN2 UGP2 TUBG1 ARHGAP25 PRF1 CCSER2 LSM7 TTN RANBP1 PSAP SPPL2A SAMD3 ARPC2 CHCHD10 PSMC5 AIF1 RIN3 CLSPN CCR4 DNAJC15 POP7 CLU RGS18 ATAD2 HSP90B1 NPM1 QKI IFI35 PDE3B CXCR4 FANCG PPP4C VCAN C1orf21 SMC1A AGTRAP IL16 TKT NHLRC3 CPSF6 NDUFB1 NUDT5 MAPK14 CNST PSMB7 RILPL2 RNF213 IFITM2 SAMD9L HMGB2 ATM TMEM245 STAT2 ITM2A DAD1 CERK DUSP12 BRCA1 LRR1 CFAP36 TRABD IL7R POU2AF1 SDF2L1 NSA2 MRPL52 H1-3 IFIT3 CD274 SNRPC SLBP GZMK TPRKB GABARAPL1 FEN1 TNFRSF18 SLC38A5 TRABD2A XRCC5 RALY MAPK1 LARP1B CEP78 A1BG H2AC20 ADAR IFI6 CENPX ARL6IP1 NME1 ITGAX TMEM150A KPNA2 TTC38 CCT2 NDUFS8 SGO2 DCTN3 CCDC167 NUCKS1 PPP1R14B CCM2 COX8A SNRNP25 CD69 CYCS GPR171 RAD51AP1 TNFRSF13B ELL2 TES CST3 SNRPF IRAG2 PIM2 SYNE2 TNFRSF17 PGM2L1 CD5 LDLRAP1 EIF3H GGCT RGCC SNRNP40 SLC5A3 CD3E NACA RETREG1 APEX1 FAM3C TOPBP1 CTBP2 NCOA3 CYBB GPSM3 ERH COTL1 NDUFB7 H2AZ2 ELK3 CLIC1 GSTK1 NFATC1 STMN3 PRMT2 SLC1A5 RNPS1 RCSD1 KLRD1 EPSTI1 RHOC DNPH1 EDEM1 SERINC5 TACC3 IFI16 ADGRE5 MRPL37 GLRX3 NDUFA13 CYBA PTPN18 JUNB S100A8 TULP4 EIF3E PPP1R9A SLFN13 ZEB2 ORMDL3 CCR7 PSMB10 NDUFA6 MAD2L2 KIR2DL4 CPNE5 TOR3A GNAI2 SPOCK2 TPD52 FBXO5 POLR3K IFI44 BCAS4 NIN CMTM7 HM13 CTSC GABARAP SPATS2 CTLA4 PDE4D SPCS3 PRDM1 GADD45B SLC25A5 MLLT3 PSMA1 CHCHD5 AREG TMX1 PPP1CC MLXIP GK5 GMPPB ELOVL5 EEF1D JAK1 CTSS RHOH LBR RUNX3 FCGR2B TNFAIP8 MKI67 PIN1 PRR5 CTNNAL1 PPBP TAGAP TMEM131L STOML2 RHOA PARP14 TP53INP1 CAPG RFLNB LGALS3 ADA RNASET2 COPS3 SHMT1 SLC2A3 NFKB1 HIPK2 SGTB ITGA6 MLEC LAT PTGDR PASK NCK2 HSH2D GGH PHACTR2 ZBTB20 CKS2 SLC25A3 CCNB1 ERLEC1 CAMK4 PSMD7 TIGIT FLT3LG TUBB GMFG SIL1 UBE2L6 HAUS1 ARHGEF3 SMC2 ZAP70 CEBPD CHID1 TNFRSF25 SYTL2 PRDX1 CFL1 CEP55 IL2RA RFC2 AHNAK UBE2N DUSP11 RASSF1 LY6E CEBPB BTN3A2 LDLRAD4 RFC5 HMGB1 CDK1 MSH2 KNTC1 G6PD GBP4 CCL4 HERPUD1 GIMAP2 GNL3 ARAP2 TPP1 SYNE1 EOMES TRIM69 SEM1 GZMB CD28 CCDC32 NIBAN1 NCAPG2 NDUFB11 LDHA EEF1B2 RSL1D1 ABI3 COMMD4 NDUFA9 NGFR LYZ GSN LBH TUBA1B SIVA1 EZR SH2D1A SLC44A1 TGFBR2 PF4 ANKRD12 TYMS CYC1 PPIB ITGA4 KLRC1 MAP3K11 CLIC3 ARF4 PPM1K LAIR1 HLA-DRB1 RIGI WIPF1 XAF1 GNG2 CORO1B C1orf56 PMVK SRGN PRKCA MCM2 CALM2 CDKN2C C1orf162 PSIP1 PDCD4 PSMB8 CDCA4 H1-2 CKAP4 RESF1 RACGAP1 NASP AURKB INPP4B LIMD2 RIPOR2 KLRB1 ANXA5 SASH3 AIM2 SEL1L3 AP2S1 S100A4 ENO1 CD164 BORCS5 B4GALT3 ITGB2 PHF3 CR2 CENPH RBL2 BARD1 BCL2L12 MCM6 PERP ASF1B SEC61A1 MYL6B UBL3 TLE5 CLIC4 UBE2L3 C1QBP OXNAD1 SMS FBXO32 SEMA4A ZFP36 MIB2 MRPS6 YWHAQ ETS1 SH2D2A MSN MRPL22 PDCD1LG2 GIMAP1 PSMB1 RAD21 HDLBP TMEM243 SH3BGRL3 UQCC2 SLC25A36 ARPC1B GINS2 SDCBP BRD7 MAD2L1 SRSF10 CD81 SELENOS PCNA FCRL6 F13A1 TUT4 ANXA2R SDF4 MBNL1 SATB1 EDEM2 TOMM7

Column: 41467_2021_26940_MOESM7_ESM.xlsx-A-Markers-Unnamed_7
Caption: Supplementary Data 4
Genes (1488): FYB1 SESTD1 RHOH SLBP CENPE TALDO1 TGFBR3 MYDGF MANEA BASP1 GPSM3 GNLY BAX ALOX5AP IFT38 NUSAP1 TUBA1B H2AZ2 ACP5 CTSA TAGLN2 UQCRH HIBCH FCRL5 GBP5 STK26 STMN1 TNFSF10 POLR2E PA2G4 CLMB DDX17 S100A6 TUBB4B NDUFB2 TMIGD2 LYST AQP3 TFDP2 PPP1R18 SPON2 LPGAT1 UBB NIN C12orf57 CLDND1 EVI2B SLC38A2 VOPP1 CD99 ITGB2 XRCC5 CENPK PLPP5 CD160 LSM2 ELOC SRM ISG15 MRPS16 B2M THEMIS EBNA1BP2 CD3G C1orf162 UBTF MAN1A1 LINS1 SEC61A1 CTSD DCXR ETFB MBNL1 TBC1D10C KNL1 PGM2L1 LYZ SEC61B CD59 SSRP1 CMC1 LDLRAD4 PIK3IP1 PSMB3 CD3D SAC3D1 SUMO3 SMC3 CD7 SIT1 ANAPC11 ALG5 SASH3 APOBEC3G PGAM1 SLC25A3 RHOG ARHGAP45 TUBA4A POLR2L LIMD2 SNRPB MRPL17 RASGRP3 HMGN3 NDUFS6 UBE2N CRIP1 CMTM7 MAP3K1 EEF1D TPI1 TMSB4X ARHGAP9 NUDT1 SIL1 PRMT2 TXN ARID3A HVCN1 SLAMF7 ACTN1 ERLEC1 HDLBP VDAC3 PLAAT4 CDK2 PSMB9 ABCB1 MESD RBBP7 MAD2L1 TMED10 TAP1 VIM NCAPD3 NCOA1 RAC2 ZNF593 ARF4 IL6R TMEM204 HAUS1 CYBB PRDX1 ATF7IP2 SESN1 LGALS3 GLUL YWHAE ELOVL5 FKBP11 CDC14A CD79B SUB1 NACA STOML2 PHACTR2 PPP4C KLRD1 CDK6 UQCC2 APOL1 IGF2R DPP4 ASCL2 LSM7 P4HB SSR3 IL10RA PRDM1 TOMM20 CERK COX4I1 HYOU1 CTNNAL1 DERL3 ISOC2 ARMH1 SSR1 OAZ1 IRF1 AOAH ARPC4 FBXO5 BCL11B ELK3 HCST GBP1 TMEM258 NDUFB4 NDUFB11 TAB2 ZBTB38 TLE5 CEBPD NDUFS2 SNRPE YEATS4 IFIT1 MALT1 PSMA5 MEF2C PARP14 LILRB4 PTPN12 H3-3A PDE3B PSMB2 SLAMF6 PSIP1 AAK1 HMGB3 PASK CKS1B GINS2 TCF25 H1-2 IFITM1 SELENOS SLC25A36 KNTC1 CCDC32 PPP1R2 RRM2 HAT1 MX2 ODF2L TRIB1 GIMAP4 BRCA2 ZNF706 NFKB1 COX6A1 SMC2 TIMM13 PPP1R14B TNFSF8 TRABD HLA-DQA1 CD164 MCM7 PDE4D TMEM256 SLC25A11 DCTN3 FCN1 DEK POU2AF1 ZNF331 BACH2 PTMS CACYBP BLOC1S1 CCT8 BTG1 TUT4 H4C3 PDIA3 B4GALT3 CHST12 CHAF1A SEMA4A NDUFB6 CARD16 UHRF1 RPA2 IL2RA ARHGDIB DNMT1 RFC2 MYBL2 GUSB LSM4 LMO4 CDCA4 NCALD CHD9 RETREG1 SPOCK2 NDUFB9 PGK1 CENPM S100A4 MRPL14 PPM1K WARS1 CD52 S1PR4 BRCA1 TK1 GK5 EEF1A1 CCNB2 PBXIP1 ITGA6 MZB1 NAA38 PTTG1 CD40LG VSIR RHEB NDUFB1 SELL LRBA ZDHHC12 MIDN CST7 UBL3 DOK2 TULP4 ERH BUB3 ITM2A ASF1B CALM3 WDR1 SMC1A TCP1 RACK1 SEC11A DCTPP1 HMGN1 PNISR SGO1 A1BG FABP5 CD63 MRPL37 SCARB2 CNTRL XCL1 RGS10 TMEM109 SEC24D NDUFB3 JAML DNPH1 STING1 SPPL2A FH TAGAP ATF4 GZMM RFLNB CCT7 MYBL1 OAS2 SYTL3 SH3BGRL3 PRDX4 NUDT5 SDF2L1 PCNX1 HMGN2 CD44 PSMA4 CLPTM1L CTBP2 LAIR1 NPC2 RNASE6 ST6GALNAC4 RBX1 NUDT21 TPST2 SEC62 LBR POLR2G DNAJC3 RESF1 IRAG2 EVI2A PRSS23 PKM P2RX5 COBLL1 NDC80 JAK1 CARS1 PARP1 CAPG ITGB3BP E2F1 LGALS1 S100A10 UQCRQ GPR155 RBBP8 EIF3E CORO1B SERINC5 CFL1 CKLF YPEL2 TSC22D1 FTH1 ARPC5 JUNB CD84 EEF2 GPR171 GBP4 RGS1 EAF2 ADGRG1 KLF6 BOLA3 COMMD4 ARHGDIA KLRC1 STK17B IRF9 CHI3L2 TXK SMARCB1 PPIF TMEM123 CEMIP2 H2AC20 PSMA1 KLRG1 TUBG1 BORCS5 SAT1 NPDC1 PNOC KIF20B PPIA NT5C3A PSMA3 ATXN7L3B QKI SRPRB ISG20 PRDX2 BICDL1 TMEM106C SKA2 EZH2 MEA1 YPEL3 BST2 DUT MYC PEBP1 TENT5C TPRKB NHERF1 NOP53 HAVCR2 DDX39A PERP TMEM156 NDFIP1 HLA-DRB1 CLEC2D PLAC8 SH2D1B CD27 DTX3L ANXA5 HERC5 PRKCA IFIT3 SLIRP BLNK LSM5 LRR1 LMAN2 ACTL6A SNX9 GSN BEX2 CKS2 CCDC34 FKBP3 DDOST SLC35B1 H1-3 BAK1 POMP NSMCE1 APOBEC3C UNG USP10 PSAP CCT5 BSG ETS1 COX6B1 STAM CCT2 MLXIP UBE2T SELENOK RHOQ TPT1 CENPN CCR7 FOS FKBP1A MCM2 YWHAQ SRP9 GABARAP RTRAF RNASEH2C ZRANB2 UBE2J1 SERPINB6 BCL2L12 ASPM LAT2 CDK4 IFI27L1 GPR183 ALKBH7 DYNC2I2 PIK3R1 PPP3CA ACOT7 CRELD2 NT5DC2 GBP2 SLC44A1 CRYBG1 RGS18 CDC45 TACC3 MIF MATK PDE7A MPG CLU GCC2 HLA-DQB1 SPTSSB CCNB1 SESN3 RAMP1 CD2 MCM4 IFNGR1 PTGDR DNAJC9 MLEC RFC5 FUT7 NCK2 EIF2S3 RNASET2 KIFC1 CHCHD10 ABHD17A HLA-DMA CASP3 GTF3C6 IL32 PPP1CA KLRB1 GRAP2 VCAN ATM MRPL12 PSMB7 TOP2A MAN2A1 TXNDC17 ZWINT GRK5 SPARC PSMB10 SDF4 ITGB1BP1 IL18R1 GNG11 PPIB DCPS DERL1 ANTXR2 PSMD7 RIN3 SNRNP40 PCED1B ACAT2 MAGOHB ARPC1B HMGB1 PPDPF SAMHD1 LCK THOC3 TPGS2 LARS1 ACTB ZEB2 RHOA HSBP1 AIF1 PDIA5 TCF19 CPNE5 EID1 SAMD3 PIM2 SMAP2 CCDC167 POLD2 DTYMK GZMH ORC6 SRSF10 AURKAIP1 MKI67 CTLA4 GNG2 XCL2 SLF1 TNFAIP3 UXT H3-3B NAA16 SYNE1 APMAP RBM3 WDR45 IFI16 BIN2 ARHGEF3 IL16 UAP1 PSMB8 CDKN2C STMN3 UBE2F PSMA7 MDH1 XRCC6 ST13 IGBP1 SERP1 RAD51AP1 TXNL4A SH3YL1 BHLHE40 CD3E LDHB FOSB CDT1 LDLRAP1 TMBIM6 ZBP1 TRAT1 NCOR2 HIPK2 SND1 GZMA HSP90B1 SAR1B CAV1 PSMD8 EIF3A IFITM2 KIF22 CEP78 PLCL2 PF4 LPAR6 TGFB1 MAPK1 CDKN2D N4BP2L2 BAZ2B SAMD9 PTPRE COPE PRDX5 GNG7 UBALD2 CHST2 PRDX3 MRPL13 CISD3 SOD1 MANF PRIM1 POLD3 CENPF GMPPB HSP90AB1 IKBKE BTF3 CAVIN2 NDUFB7 SNRPA1 ABLIM1 PABPC4 PILRB SPDL1 AHCY STT3B SEC61G WIPF1 TP53INP1 ANKRD12 HIRIP3 ARAP2 MSH6 UBE2L3 BIRC5 CORO1A PTMA JCHAIN TIMELESS TOMM7 ZYX SP100 EIF5A RORA CLASP1 CD74 FDX1 B4GALT1 CFAP36 PARVG CALU GATA3 FLT3LG MRPL28 IKZF3 GGCT CKAP4 IFI44 CLIC1 ELL2 CBLB NCR1 LARP1B TKT ZFAND5 ENTPD1 DNAJB1 PECAM1 MACROH2A1 PGRMC1 PSMB6 VAV3 PDCD4 FBL NUTF2 ADAM19 TIMP1 NCAPG STAT1 HLA-DPB1 FLOT1 SHMT2 RIGI SPINT2 CLIC3 LDHA NCR3 EPSTI1 RCSD1 TRABD2A FAM107B CDK2AP2 HSP90AA1 BTK FOXP1 TIMM10 AIM2 ARL6IP1 IKZF2 SHFL HLA-DRA DDX60 NSA2 TPD52 CBX5 CLIC4 PPP1R9A TCF4 LAT MCTP2 RPA1 ARL14EP MAD2L2 FGR TLK1 CTSH CPSF6 STOM SAMD9L ANP32E STAT2 C1orf21 FAM3C IGFBP7 PTPN18 ORMDL3 MDFIC NSD3 GPR65 RASSF1 PLEC SUPT16H NDUFA9 GNG5 NFKBIZ SARAF HADH NUCB2 MRPS15 OSTC RNASEH2B SRSF3 FXYD5 RABAC1 RRBP1 HPRT1 MSL3 EIF3H FANCI CCDC50 CNIH1 CISH IFI44L FKBP2 HSH2D ADAM8 PPM1G RIC3 TYROBP SOCS1 RRM1 GMNN TMT1A BCL2 HOPX RANBP1 EOMES IFITM3 SRSF2 LMNB1 NMT2 COX7B CYC1 INPP4B HINT1 NKG7 GZMB DBI PLAAT2 NDUFC2 FCGR3A LY6E LMAN1 RAD51C RTN4 ITGB1 CDC123 CARD8 FCMR ITGAL NCF1 TMX1 UBE2A TGFBR2 ADA CAPN12 DECR1 ILF2 CDC25B EZR PDCD5 ABCB9 NRGN HELLS ZBTB16 PDIA6 PHF19 LAGE3 FGD2 ADRM1 TTC19 ANXA2 NUDC CYRIB HMGA1 AREG PARP8 PPA1 CNN2 RSL1D1 ITGB7 CLSPN HDAC2 HEBP2 PDK1 PYHIN1 PSMC5 COX6C CASK SSR2 SNRPA DENND2D OAS1 GAPDH NME1 ITGAE DGKA USP15 TCF3 GSTK1 ITGAX CD6 CDKN1B IPCEF1 ITGAM SATB1 MRPS6 IL6ST EIF2AK2 ATAD5 SPCS3 MCUB CHID1 VCL SGTB IRF4 TSPAN32 SHISA5 FGFBP2 BANF1 PSMB1 FEN1 MRPL52 ZNF101 SPTBN1 PSMD14 STARD3NL PMVK ABI3 CAPZB TTC3 TESPA1 GPKOW ZFP36L2 EPB41 FAS MYL6B TPR TMEM243 ZFP36 MRPL16 ADGRE5 KLF13 NDUFA13 KPNA2 HMGB2 VDAC1 TNFRSF18 CDCA8 COMMD3 TXNDC11 PTBP1 TC2N CDK1 LST1 S1PR5 RAP1B VASP DNAJB11 PFDN5 IMPDH2 SMDT1 SMCHD1 TRADD DNAJC15 SNRNP25 PDIA4 SLC4A10 TCF7 CENPX SLC38A5 CXCR6 TTN CCSER2 OST4 TRIM22 CDCA5 POLR3K NANS HM13 APBA2 LEPROTL1 CDKN2A IFI6 MAML2 STT3A COX8A H1-5 XBP1 PPP1CC BEX4 ANXA2R CDCA7L GSAP CYBA BLK NCAPG2 TOR3A CD69 CD55 TUBA1C FOXP3 CD300A TNFRSF13B CDCA7 ACTN4 CD48 SCPEP1 NOP10 GIMAP1 SUMO2 PDLIM1 CD5 JUN CD79A EIF3I BIRC3 MAL CSNK2B CCT4 SMC4 CENPW GMFG AHNAK CHCHD5 VRK1 GABARAPL1 SPN KIF11 CHMP7 RCAN3 UFD1 CENPU SIVA1 IL7R KLF2 C1QBP FBXO32 SPTSSA TUBB MAP3K8 RPN2 MGAT4A NUCKS1 FAU SNRPF PLSCR1 RAD21 HBS1L THEM4 GZMK GLIPR2 TYMP G6PD OCIAD2 NPM1 RALY HLA-A HLA-DPA1 DAD1 RNF213 CCNA2 TFDP1 SMS EIF4A3 NDUFS8 SLC5A3 RAB27A MZT2B OSTF1 SLC2A3 YWHAH CD247 NKTR UQCRB ATAD2 MCM3 DUSP1 GIMAP2 ACAA2 RIPOR2 MAPK14 TPX2 PAQR4 MYB SEC11C CLTA MMS22L SPCS2 TRIM69 H2AX SSR4 CD28 UBE2S TMEM131L MPRIP SOS2 ACAP1 RUNX3 ID2 FKBP5 H2AZ1 SGO2 NCAPH2 HDDC2 CCNG2 RALGPS2 F13A1 CSTB FCER1G CHCHD2 DTHD1 NOSIP MYOM2 SP110 IER2 BCAS4 COTL1 RFC3 FIBP SYNE2 GNL3 SLC43A3 PLCG2 NFATC1 UGP2 CNST AIP DNAJB9 CTSC SET FDPS SELENOH SF1 FOXO1 WDR76 TIMM8B CD4 PITPNC1 S100A8 NDUFA6 SNRPC PSMC3 TMEM208 LYAR TNFAIP8 LTB TTC38 RHOC RGCC SH2D2A TMED9 NSD2 CXCR3 MAP3K7CL NONO POLE3 NCOA3 FHIT PARL PSMA2 MSH2 C1orf56 AP3M2 KLRF1 HERPUD1 PLAAT3 SNRPD1 FANCG NHP2 PHF11 IDH2 YBX1 CCM2 CCL5 GSTO1 ZAP70 SDCBP CANX NELL2 ARHGAP15 CEP55 SUMO1 PPIH SUSD3 MRPL11 BARD1 CCND3 ANP32B LRRC59 TPP1 SEC14L1 POLR1D ARPC5L ARID5B SLC38A10 R3HDM4 CXCR4 NCAM1 CYCS TNFRSF4 SPATS2 IRF7 NDUFAB1 SEMA4D LSM3 CALR KDSR MCM6 DDX3X MCM5 H2AC6 UQCRC1 GLRX3 MBP CREB3L2 TBC1D4 COPS3 COX17 TTC39C RACGAP1 PABPC1 CYLD TNFRSF25 RAC1 CEBPB COX5A CDKN3 CRTAM PARP9 UBA52 TBX21 MAPRE2 POP7 GTSE1 GRK2 OXNAD1 EEIG1 CHD3 ENO1 GNPTAB YBX3 SLC3A2 HIGD2A MYL9 RAN MEI1 SLC39A10 NASP SRGN C12orf75 LIMS1 CTSS LRPAP1 LTA4H IFI35 ERN1 AP2S1 KIR2DL4 UBE2C APEX1 CCL3 CBX3 CD8B ARID5A CD8A STK17A DSN1 PLEKHF1 UCP2 HDAC1 PXMP2 FYTTD1 NAP1L1 PLCB1 CX3CR1 ABRACL CCDC28B CD82 PREB MIB2 SRSF5 ITM2C ITGA4 MLLT3 IL2RB DHFR SEL1L EEF1B2 RILPL2 XAF1 RUFY1 ITK LEF1 TIGIT HSD17B10 CD81 PIN1 ARL6IP6 SIRPG LYN GRN DPP3 RRP7A THOC6 CARHSP1 MX1 RFC4 MRPL22 JUND NCAPH RAB37 DUSP2 CXXC5 RTKN2 TNFRSF17 MDM4 SEM1 NHLRC3 AGTRAP PAICS MRPL23 KDELR2 TPM4 FTL SH2D1A ASAH1 LSP1 SAE1 CST3 NABP1 TNRC6B GNAI2 H1-4 GGH SPTAN1 CDC42SE1 CAMK4 ANAPC15 NCAPD2 RUVBL2 NDUFA2 ADAR BTN3A2 APLP2 TUBB1 CENPH FCRL6 NEK7 CTSZ CTSW SLC25A5 RBL2 CCT6A EBP ZBTB20 PSMG1 PLP2 POU2F2 AKR1C3 PFDN4 JPT1 OGT MRPL51 RPA3 COX7A2 ANP32A FCGR2B CCR4 NABP2 GYPC TMEM63A SLFN5 PRF1 FGFR1 NFKBIA SNRPG CALM2 IL18RAP NAP1L4 RNPS1 RSAD2 SPCS1 NCOA4 EDEM2 UBE2G1 USP1 AURKB LRRN3 GDI2 CCL4 SHMT1 CHEK1 TXNDC5 PCNA ODC1 EDEM1 S100A9 PARK7 GSTP1 TES SLC1A5 PAG1 HINT2 MYO1F ARHGAP25 RBM47 SYTL2 RPN1 PXN PFN1 TMEM245 NUF2 SEL1L3 ARPC2 MZT2A TOPBP1 PLEK MPP1 SYPL1 CD38 ACTG1 ERGIC3 SNRPD3 SERBP1 EIF2S2 LIG1 TMPO PRR5 GPRIN3 EXOSC8 GADD45B TNFRSF1B PSME2 WHAMM LITAF MSN EFHD2 PCLAF NIBAN1 APOL6 VMP1 LPCAT1 NDUFV2 IL2RG FANCD2 PPBP EML4 TXNDC15 EIF4B PMAIP1 NRM DYNLL1 TYMS ANXA1 DDIT4 RNF19A SLFN13 BCL2L11 UBE2L6 PHTF2 MAF DHRS7 DDX60L NT5C CHPF S100A11 LBH PHF3 BRD7 TOB1 MYL6
